Paper: PMC11823087
Source: Rummagene, which extracts columns of genes from supplementary tables. Genes are given as human symbols even where the study used another organism, and not in the table's order.

Column: 13023_2025_3586_MOESM3_ESM.xlsx-EP_BioPlanet-Unnamed_3
Genes (10): STAT6, LPAR1, DOK1, HTR2C, SLC34A3, OXCT1, H2AX, DLD, AGXT2, TST

Column: 13023_2025_3586_MOESM3_ESM.xlsx-EP_Reactome-Unnamed_3
Genes (10): NFE2L2, CATSPERB, OXCT1, TYW2, CREB3L2, BIN2, TRIT1, SLC34A3, CYP2C19, DOK1
